Paper: PMC9583221 (part 1 of 2)
Gene lists read by software from the paper's tables and supplementary files (Rummagene). Names were converted to human gene symbols, whatever the organism studied; row order is not kept.

Column: sj-docx-1-tej-10.1177_20417314221127908.docx-0-TARGET
Caption: sj-docx-1-tej-10.1177_20417314221127908 – Supplemental material for Molecular and electrophysiological evaluation of human cardiomyocyte subtypes to facilitate generation of composite cardiac models  Click here for additional data file
Genes (12): ACTN2, HCN4, HOPX, KCNJ3, MYH7, MYL2, NPPA, NR2F2, SCN5A, SHOX2, TBX18, TNNT2

Column: sj-xlsx-4-tej-10.1177_20417314221127908.xlsx-Figure_1-Figure_1_Differentation_and_Characterization_of_Cardiomyocyte_Subtypes
Caption: sj-xlsx-4-tej-10.1177_20417314221127908 – Supplemental material for Molecular and electrophysiological evaluation of human cardiomyocyte subtypes to facilitate generation of composite cardiac models  Click here for additional data file
Genes (11): HCN4, KCNJ3, MYH7, MYL2, NKX2-5, NPPA, NR2F2, SCN5A, SHOX2, TBX18, TNNT2

Column: sj-xlsx-2-tej-10.1177_20417314221127908.xlsx-cluster0-Unnamed_0
Caption: sj-xlsx-2-tej-10.1177_20417314221127908 – Supplemental material for Molecular and electrophysiological evaluation of human cardiomyocyte subtypes to facilitate generation of composite cardiac models  Click here for additional data file
Genes (233): ABRA, ACSL1, ACTA1, ACTC1, ACTN2, ADAMTS19, ADM, ADPRHL1, AFF1, AGL, AHNAK2, AKAP6, AKR1B1, ALPK2, ALPK3, ANGPT1, ANKH, ANKRD1, ANXA6, ARHGAP26, ARLN, ASB2, ATF3, ATP11A, ATP13A3, ATP1A1, BAMBI, BMP2, BZW2, C12orf75, CACNA1C, CAMK2B, CAV1, CCDC34, CCNB1IP1, CFC1, CITED2, CITED4, CKM, CLDN6, CLIC5, CNN1, COL18A1, COL2A1, CORIN, CPNE5, CRIP1, CRIP2, CRYAB, CSRP3, CTNNA3, CYFIP2, DCP1A, DHRS9, DKK3, DLC1, DMD, DOK4, DPYSL3, DUSP5, EDNRA, EEF1A2, EEF1B2, EIF1B, EMILIN2, EMP2, ENO1, ENO3, ENTREP1, ERBB2, ERBB4, FABP3, FAM162A, FAM78A, FBN2, FGF18, FHL2, FHOD3, FLNC, FREM2, FXYD1, FXYD6, GFPT2, GNG11, GYG1, HACD1, HADHB, HAMP, HOPX, HSPB1, HSPB2, HSPB7, ID2, IRX3, IRX4, ISOC1, KCNH2, KDM6A, KDR, KIF26B, KLHL21, LAMA2, LAMA4, LBH, LDB3, LDHA, LEFTY2, LGALS3, LGR4, LMO4, LMOD2, LRATD2, LRRC10, LRRC49, LRRFIP1, MAN1C1, MAP3K20, MB, MDH2, MLIP, MSX2, MT-ND1, MT-ND2, MT-ND3, MTCH1, MTSS1, MTUS1, MTUS2, MYBPC3, MYH6, MYH7, MYH7B, MYL3, MYL4, MYL7, MYLK3, MYO18B, MYOCD, MYOM1, MYOZ2, NAMPT, NAV1, NDUFS6, NEBL, NEXN, NFYB, NGFR, NKX2-5, NPPA, NPPB, NREP, OBSCN, PALM2AKAP2, PARM1, PDE4DIP, PDK1, PDLIM1, PFKP, PGM5, PKP2, PLCXD3, PLN, POPDC1, POPDC3, PPP1R14C, PPP1R3C, PPP2R2B, PRKAG2, PRSS35, PTPN21, QKI, RABGAP1L, RACK1, RAPGEF2, RBM20, RBM24, RBM38, RCAN2, RETREG1, RHOQ, RNF115, RNF207, RPLP0, RSPO3, S1PR1, SAMD4A, SEMA6D, SH3BGR, SH3KBP1, SIPA1L2, SLC20A2, SLC25A4, SLC27A6, SLC8A1, SMYD1, SNAP91, SORBS2, SORD, SPON1, STARD4, SVIL, SYNPO2L, TAB2, TCAP, TCEA3, TGM2, TIMP3, TLCD4, TMEM71, TMOD1, TNFRSF12A, TNFRSF19, TNK2, TNNC1, TNNI1, TNNT2, TRDN, TRIM55, TRIM63, TSC22D1, TSPAN9, TTN, USP28, UTRN, VCAM1, WEE1, WNK1, WNK2, WNT2, XIRP1, XPO4, XPR1, ZFP36L1

Column: sj-xlsx-2-tej-10.1177_20417314221127908.xlsx-cluster1-Unnamed_0
Genes (357): ABCC9, ABHD13, ABLIM1, ABTB2, ACOT13, ADAM19, ADAMTS1, ADD1, ADPRHL1, AFF3, ALDH1A1, ALDH3A2, ANAPC16, ANK2, ANOS1, ANTXR2, APCDD1L, APLP2, APP, AR, ARL5A, ASAH1, ASPH, ATF7IP2, ATOSA, ATP1A2, ATP1B2, ATP2A2, ATP2B1, ATP5MJ, ATP5PD, ATP8A2, ATRX, AUTS2, B3GALNT1, B3GALT2, BAG3, BASP1, BAZ2B, BBX, BCAR3, BCL6, BEX3, BMP4, BMP5, BMP7, BTG1, BZW1, C1orf105, CACNA1D, CADPS2, CAMK2D, CAPN3, CASZ1, CCDC141, CCDC50, CCDC88A, CD47, CD59, CDC42EP3, CDH2, CDK8, CES2, CFL2, CFLAR, CHKA, CHP1, CIRBP, CLCN5, CLGN, CLIC4, CLSTN1, CMYA5, CNNM1, COL4A5, COL4A6, COL9A1, COLQ, CORO6, COX17, COX20, COX8A, COXFA4, CPEB4, CPVL, CRYZ, CTBP2, CTDSP1, CTSV, CXCL12, DAG1, DCBLD2, DDAH1, DENND1B, DIXDC1, DKK1, DLG3, DMD, DNAJC15, DOK6, DST, ECH1, ECHDC2, EDNRA, EEF1A2, EFNB2, EFR3A, EGR1, ELAPOR2, ELL2, EPB41L3, EPHA7, ESRRG, ETV1, FAM234A, FBXO9, FEZ1, FGD6, FGF9, FGFR2, FITM1, FLRT3, FLT1, FNIP2, FRMD4B, FRMPD4, FZD1, FZD7, GARNL3, GLRX, GNAO1, GNG12, GNG5, GPR37, GRIK1, GRN, GSTO1, GTF2F2, GULP1, HAND2, HCN1, HCN4, HDAC9, HIPK2, HMGB1, HOMER1, HS2ST1, HSD17B12, HSPB3, HTRA1, IFT57, ISL1, ITGB5, ITM2C, IVNS1ABP, JAG1, JMJD1C, KANK1, KCNIP4, KIAA0319, KIAA1191, KIDINS220, KIF1C, KLHL41, KTN1, LACC1, LAPTM4B, LDHB, LGI2, LHFPL6, LIMCH1, LIX1, LMO7, LMTK2, LRRTM1, LRRTM3, LSAMP, MAB21L2, MAP3K20, MAP4, MAPRE2, MASP1, MDGA2, MDH1, MEF2C, MGAT5, MICOS10, MID1, MITF, MLF1, MLLT11, MLLT3, MSRB3, MXI1, MXRA7, MYADM, MYBPC3, MYBPHL, MYH11, MYH6, MYL4, MYL6, MYL7, MYL9, MYLK3, MYOM1, MYOZ1, NBEA, NCAM1, NDRG2, NDUFA1, NDUFA11, NDUFA3, NDUFB3, NDUFB5, NDUFB6, NELL1, NES, NEXN, NFIC, NIN, NPTN, NRP1, NRTN, NTM, NTRK2, NUDT4, OCLN, PALLD, PAM, PCBP2, PCDH9, PCGF5, PDGFRA, PDK1, PDLIM5, PELO, PHACTR3, PIP4K2A, PLAAT1, PLCB1, PLCB4, PLCL1, PLCL2, PLEKHA6, PLPP3, PMP22, PNRC1, POPDC2, POU4F1, PPFIA2, PPIC, PPP1R12B, PPP1R1A, PPP1R21, PPP3CA, PRDM6, PRDX1, PRDX4, PRKAR2B, PRKG1, PTGER3, PTK2B, PTP4A2, PTTG1IP, RASAL2, RASL10B, RASL11B, RASSF5, RBM24, REEP3, RGS4, RGS6, RNF150, RNF8, RPS6KA2, RRAD, RTN4, RYR2, S1PR3, SCD, SCP2, SELENOW, SERPINB6, SGPP2, SH3GLB1, SHD, SHISA2, SHOX2, SLC1A3, SLC25A12, SLC30A3, SLC38A2, SLC39A8, SLC44A5, SLC47A1, SLC7A2, SLC8A1, SLIT2, SMC6, SMPX, SMS, SNTA1, SOBP, SORT1, SOX4, SPHKAP, SPRY4, SREBF2, SRGAP2B, SSH2, SSPN, ST3GAL1, STRN, SYNM, SYNPO2L, TAC3, TAFA4, TBX3, TBX5, TDP2, TECRL, THSD7A, TIAM1, TIMP3, TMBIM6, TMEM47, TMEM87A, TMX4, TNFAIP8, TNKS2, TNNI3, TNNT2, TOM1L2, TRIM24, TRMT9B, TRPM3, TRPM7, TSPAN2, TTN, TULP3, UBR3, UGP2, UNC45B, UPRT, UQCR10, USP46, VLDLR, VSNL1, WIPF3, WLS, WNT5A, ZC2HC1A, ZDHHC2, ZNF385B, ZNF608, ZNF91

Column: sj-xlsx-2-tej-10.1177_20417314221127908.xlsx-cluster2-Unnamed_0
Genes (157): ABAT, ACADSB, ACOT13, ACTC1, ADAM11, ADAMTS19, ADCY5, ADD3, ADPRHL1, AK1, AKR1A1, ALDOC, ALPK2, ANGEL1, ANGPT1, ANXA6, ARHGAP31, ARL4C, ATP1A1, ATP1A2, ATP1B2, ATP2A2, ATP2B4, ATP5F1C, BNIP3, C1orf105, CACNA1D, CADPS, CADPS2, CCDC69, CFC1, CHCHD10, CKM, COX7B, CPE, CPNE5, CRIP2, CYCS, DENND5B, DES, DOK4, EPHB3, FADS1, FAM162A, FASN, FBXO32, FBXO40, FEZ1, FHL2, FOXP1, FSD2, FZD7, GJA3, GNG11, GNG7, GOLIM4, GOT1, GPR37, GPX3, GSE1, HAMP, HIF3A, HIPK3, HMGCS1, HRC, IDH3A, IDI1, KCNG1, KCNIP2, KCNIP4, LAMA2, LDB3, LHFPL2, LRRC10, MB, MDH1, MSMO1, MSX2, MT-ATP6, MT-ATP8, MT-CO1, MT-CO2, MT-CO3, MT-CYB, MT-ND1, MT-ND2, MT-ND3, MT-ND4, MT-ND4L, MT-ND5, MYH6, NCAM1, NDRG2, NDUFS7, NEBL, NFYB, NKX2-5, NR2F2, NREP, NRP1, NRTN, NRXN1, PDE4DIP, PDGFRA, PDHA1, PDZRN3, PEA15, PFKM, PLN, PPP1R12B, PRDX1, PRKAA2, PRKAG2, PTAR1, PTP4A3, RAB3IP, RABGAP1L, RASSF5, RASSF8, REEP1, RSPO3, RXRG, RYR2, SCD, SEMA4B, SEMA5A, SEMA6D, SERPINI1, SH3KBP1, SH3RF2, SHD, SHOX2, SLC25A4, SMYD1, SPEG, SREBF2, STRIP2, SUCLG1, SYNPO2, TCEA3, TECRL, TMEM87A, TMOD1, TNFAIP8, TNNT2, TRDN, TRH, TRIM55, TSHZ1, TSPAN18, TSPAN9, TTN, UNC45B, VASH1, VWDE, WNK2, WNT2

Column: sj-xlsx-2-tej-10.1177_20417314221127908.xlsx-cluster3-Unnamed_0
Genes (215): A2M, ACOT13, ACTA2, ACTB, ADAMTS1, ADAMTS3, ADCY5, ADD1, AHCYL1, AKAP12, AKR1A1, ALDH1A1, ANXA2, APCDD1L, APP, AQP1, ARG2, ARID5B, ARL4D, ATP1B3, ATP2B1, ATP2B4, BMERB1, BMP4, BNIP3L, BST2, BTG2, C1orf21, C7, CADM1, CADPS2, CALD1, CCDC3, CCL21, CD2AP, CDC42EP3, CGNL1, CKB, CLIC4, CLIP3, COL14A1, COL1A2, COL27A1, COL3A1, COL6A1, COL6A2, COX6A1, CPD, CPE, CPNE3, CREB5, CTSV, CXCL12, CYB5A, DAB2, DACT3, DCP1A, DES, DGKI, DHRS9, DKK1, DNAJC15, DPP7, ECE1, EFS, EPS8, ETV1, F2R, FABP5, FBXO32, FHL1, FIBIN, FLNA, FLRT2, FMOD, FNBP1, FOXC1, FOXP2, GABARAPL1, GADD45A, GALNT10, GATM, GDF10, GLI3, GOLGA8B, GOLIM4, GPM6B, GRIN2A, GSN, GUCY1A1, HS2ST1, HTRA1, IFITM1, IL6ST, ITGA1, ITGAV, ITPKB, JAG1, JUNB, KCNJ3, KCNK3, KCTD12, KLHL42, LDHB, LGALSL, LGI2, LHFPL6, LIFR, LIMCH1, LMO2, LRRN3, LSAMP, LUC7L, MAP1B, MAP2, MATN2, MDK, MEIS2, MFAP4, MGARP, MOXD1, MYLIP, MYLK, MYOF, NAA15, NDRG4, NETO1, NFIA, NFIB, NR2F1, NRBP2, NRP2, OAZ2, OLFML3, PBX1, PCDH10, PCDH7, PDE10A, PDE3A, PDLIM3, PEG10, PELO, PITX2, PKDCC, PLXND1, PMP22, PPFIA2, PPM1K, PPP1R12B, PRDX1, PRDX4, PRR16, PRSS23, PRTG, PTCHD1, PTPN13, RFTN1, RGS2, RGS4, RGS5, RNF19A, RNPC3, ROGDI, RPS6KA5, SCARB2, SCD, SCN7A, SEC62, SEMA3A, SEMA3C, SEMA3D, SEMA6A, SERPINB6, SERPINF1, SERPINI1, SFRP5, SGK1, SH3GLB1, SHOX2, SLC22A17, SLC38A2, SLC47A1, SLC7A2, SLIT2, SPOCK1, SRSF11, SST, STRAP, SYNE2, TBX18, TCF21, TDP2, TGFB2, THBS4, TIMP1, TLN2, TMEM167A, TMSB4X, TNS1, TSPAN18, TSPAN5, TUBA1A, TXNIP, VAMP2, VASH1, VCAN, VEGFA, VEGFC, WSB1, XPO4, ZEB2, ZNF385A, ZNF385B, ZNF503, ZNF83

Column: sj-xlsx-2-tej-10.1177_20417314221127908.xlsx-cluster4-Unnamed_0
Genes (276): A2M, ABCC9, ABRA, ACTN2, ADD3, ADPRHL1, AFF2, ALDOA, APOBEC2, ARHGAP42, ARHGAP5, ARL5A, ASAH1, ASB8, ASPH, ATF7IP, ATP1A2, ATP1B1, ATP1B2, ATP2A2, ATP5F1B, ATP5F1C, ATP5IF1, ATP5MC1, ATP5MC3, ATP5PD, ATP6V1G2, AUTS2, BBX, BMP5, BMP7, BNIP3, BTG1, C12orf75, C1orf105, CACNA1D, CAMK2D, CAPN3, CARMIL1, CCDC141, CD59, CDC14B, CDH2, CDK8, CHCHD10, CHP1, CISD1, CITED4, CKM, CKMT2, CLGN, CLIC5, CMYA5, CNNM1, COL4A6, COL9A1, CORO6, COX5A, COX5B, COX6A2, COX6C, COX7B, COX8A, COXFA4, CPEB4, CPVL, CREM, CSRP3, CYCS, DCBLD2, DDIT4L, DECR1, DEK, DIXDC1, DLAT, DMD, DST, ECH1, ECHDC2, EDNRA, EEF1A2, EFR3A, EIF4EBP2, ELAPOR2, ENO3, EPHA7, EPS15, ESRRG, FABP3, FABP5, FBXO40, FH, FIGN, FITM1, FRMD3, FRMD4B, FRMPD4, FRYL, GAPDH, GNG11, GOT1, GPI, GPR37, GPRIN3, GPX3, GRIA1, GSTO1, H2BC21, HADHB, HAND2, HIPK2, HOMER1, HSPB3, ICA1, IDH2, IDH3A, ISL1, ITGB1BP2, JMJD1C, KCNIP2, KIAA0232, KIAA1191, KLHL41, LACC1, LAPTM4B, LDHB, LHFPL2, LPCAT4, LPGAT1, LRRTM3, MAP1B, MAP3K20, MAPKAPK2, MASP1, MCRS1, MDH1, MGAT5, MGST3, MID1, MLIP, MLLT3, MT-ATP8, MT-CO1, MT-CO2, MT-CYB, MT-ND4L, MT-ND5, MT-ND6, MYBPC3, MYH6, MYH7, MYH7B, MYL3, MYL4, MYL7, MYLK3, MYOM1, MYOZ2, MYZAP, NDUFA6, NDUFC1, NDUFV2, NEBL, NELL1, NES, NR1D2, NR2F2, NREP, NRP1, OGA, PABPC4, PAG1, PAM, PCGF5, PDE4DIP, PDGFD, PDGFRA, PDHA1, PDK1, PDK3, PDLIM5, PEA15, PGM1, PITPNB, PKIA, PKM, PKP2, PLEKHA5, PLN, PLXNA4, PNRC1, POPDC2, PPARGC1A, PPIC, PPM1K, PPP1R12B, PPP1R13B, PPP1R1A, PROX1, PTK2B, PTPRD, QKI, RASL10B, RASSF5, RASSF8, RBPMS2, RCAN2, REEP3, REPS2, RORA, RRAD, RSPO3, RYR2, SCAF11, SCP2, SDHB, SEMA3C, SGPP2, SH3KBP1, SH3RF2, SHD, SLC10A4, SLC16A7, SLC25A4, SLC7A2, SLC8A1, SLIT2, SMPX, SNTA1, SOD2, SPAG7, SPHKAP, SPTBN1, SRL, ST3GAL1, STRN, SYNPO2L, TBX2, TBX5, TCEA3, TDP2, TECRL, TESC, THSD7A, TMBIM6, TMEM14B, TMX4, TNFAIP8, TNNC1, TNNI3, TNNT2, TNRC6B, TRABD2B, TRDN, TRH, TRIM54, TRMT9B, TSPAN2, TTN, TXLNB, UBR3, UQCR10, UQCRB, VEGFC, VLDLR, VPS8, VWDE, WEE1, WSB2, WWP1, XIRP1, XPR1, ZC2HC1A, ZDHHC2, ZNF521, ZNF704

Column: sj-xlsx-2-tej-10.1177_20417314221127908.xlsx-cluster5-Unnamed_0
Genes (1191): ABCA1, ABL1, ABRACL, ACBD3, ACIN1, ACLY, ACOT7, ACTA1, ACTA2, ACTB, ACTG1, ACTG2, ACTL6A, ACTN1, ACTN4, ACTR2, ACTR3, ADAM12, ADAM19, ADAM9, ADAMTS1, ADAMTS10, ADAMTS18, ADAMTS5, ADAR, ADARB1, ADCY7, ADGRA2, AFF4, AGRN, AHCY, AHNAK, AKAP12, ALCAM, ALDH18A1, ALDH1A1, ANGPTL2, ANK3, ANKIB1, ANKRD50, ANO4, ANTXR1, ANXA1, ANXA2, ANXA5, AP1G2, AP3D1, AP3S1, APBB2, APC, APEX2, APLNR, APLP1, APMAP, APOE, APP, APPL2, AQP3, ARAP3, ARCN1, ARF4, ARHGAP23, ARHGDIA, ARHGDIB, ARHGEF17, ARHGEF40, ARID5B, ARL4D, ARL6IP1, ARL6IP4, ARMCX2, ARPC1B, ARPC2, ARPC3, ARPC4, ARPC5, ASAP2, ATL3, ATN1, ATP10D, ATP1B3, ATP6AP2, ATP6V0E1, AXL, B2M, B3GNT5, B4GALNT4, BAIAP2, BASP1, BBLN, BCAR1, BCAT1, BEX1, BGN, BIN1, BMF, BMP1, BMPR2, BNC1, BNIP3L, BRI3, BRWD3, BST1, BST2, BTF3, BTG2, BTG3, C12orf57, C19orf53, C1QTNF6, C1orf122, C1orf198, C1orf54, C5orf15, CACNB3, CADM1, CALD1, CALM1, CALM2, CALU, CAMK2N1, CAMKK2, CAMLG, CAP1, CAPNS1, CAPZB, CARNS1, CASP6, CAVIN1, CAVIN3, CBLN2, CCDC3, CCDC80, CCL2, CCN1, CCN2, CCN4, CCND1, CCNG2, CCNL2, CCNY, CCT2, CCT6A, CD151, CD200, CD248, CD276, CD63, CD74, CD81, CD9, CDC42, CDC42EP1, CDC42EP5, CDH11, CDK2AP1, CDK4, CDK5RAP3, CDKN1A, CDKN1C, CDKN2B, CDR2, CDV3, CEMIP2, CEP170, CERCAM, CFL1, CGNL1, CHPF, CHST1, CHST2, CHST3, CHSY1, CHURC1, CKAP4, CLCN3, CLIC1, CLIC4, CLIP2, CLIP3, CLMN, CLTA, CLTC, CLU, CMTM3, CMTM6, CNKSR3, CNN1, CNN2, CNN3, CNOT12, CNPY2, CNTN5, COBLL1, COL11A1, COL14A1, COL16A1, COL1A1, COL1A2, COL21A1, COL27A1, COL3A1, COL4A1, COL4A2, COL5A1, COL5A2, COL6A1, COL6A2, COL6A3, COL8A1, COL9A2, COL9A3, COLEC11, COLGALT1, COLGALT2, COPA, COPB1, CORO1B, CORO1C, COTL1, CPNE2, CPSF1, CPXM1, CRABP1, CRABP2, CRACD, CREB3L1, CREB3L2, CREB5, CREG1, CRIM1, CRMP1, CRTAP, CRYAB, CSDC2, CSNK1G2, CSPG4, CSRP1, CSRP2, CST3, CSTB, CTHRC1, CTNNA1, CTSB, CTTNBP2NL, CTXN1, CUL7, CUX1, CXADR, CXCR2, CXXC5, CYBRD1, CYFIP1, CYP1B1, DACT1, DAD1, DBN1, DCLK2, DCN, DDAH2, DDX21, DDX5, DEGS1, DENND2A, DENND2B, DGKA, DGUOK, DHRS9, DIPK2A, DLG1, DLGAP4, DLK1, DNAJC10, DNAJC15, DNM1, DOCK4, DOCK6, DOK5, DPY19L3, DPYSL2, DPYSL3, DRAP1, DSC3, DSEL, DSG2, DSP, DYNC1H1, DYNC1I2, DYNC1LI2, DYNLL1, DYNLT1, DZIP1, ECE1, EDIL3, EDN1, EEF1A1, EEF1B2, EEF2, EFNA5, EFNB1, EFNB2, EGFL7, EGR1, EHD2, EIF1, EIF2S3, EIF3F, EIF3H, EIF4EBP1, EIF4G2, ELK3, ELN, EMILIN1, EML3, EML4, EMP3, ENAH, ENC1, ENDOD1, ENG, EPB41L2, EPHB4, EPS8, ERBB3, ERGIC3, ERRFI1, ESYT1, ETS1, EVA1B, F2R, FAM107B, FAM110B, FAM114A1, FAM171A1, FAM177A1, FAM89B, FARP1, FAT3, FAU, FBL, FBLN1, FBLN2, FBLN5, FBN1, FBXL5, FCGRT, FERMT2, FGFR1, FGFR3, FHL1, FHL3, FILIP1L, FKBP10, FKBP14, FKBP1A, FKBP7, FLNA, FLNB, FLRT2, FLT1, FMNL3, FMOD, FN1, FNBP1L, FNDC3B, FOXC1, FOXN3, FOXP4, FSCN1, FSTL1, FSTL3, FTH1, FTL, FUCA2, FXYD5, FYN, FZD1, FZD2, G6PD, GABARAP, GADD45B, GALNT1, GALNT2, GALNT7, GANAB, GAP43, GASK1B, GATA5, GATM, GBP2, GBP4, GDF6, GEM, GJA1, GLB1, GLI3, GLIPR2, GLT8D1, GLT8D2, GLUL, GNAI2, GNB1, GNB4, GNG2, GNPDA1, GNS, GOLGA3, GOLM1, GOLT1B, GPC3, GPC6, GPM6B, GPR153, GPX8, GRIA4, GRIN2D, GRN, GSTP1, GTPBP2, GUCY1A1, GUCY1A2, GUCY1B1, GUK1, GXYLT1, H2AZ1, H3-3B, HACD3, HAPLN1, HAS2, HBEGF, HDAC7, HDLBP, HEY1, HEY2, HEYL, HIP1, HLA-A, HLA-B, HLA-E, HM13, HMGA2, HNMT, HNRNPA0, HNRNPA3, HNRNPC, HNRNPDL, HNRNPH1, HP1BP3, HSP90AB1, HSP90B1, HSPA8, ID1, ID3, ID4, IDH1, IER2, IER3, IER5L, IFI16, IFITM1, IFITM2, IFITM3, IFT52, IGFBP2, IGFBP3, IGFBP4, IGFBP5, IGFBP7, IL11RA, IL32, IL33, IL6ST, ILF2, INHBA, INKA1, IP6K2, IQGAP1, IRF2BP2, IRS2, ISLR, ISYNA1, ITGA1, ITGA11, ITGA5, ITGA8, ITGAV, ITGB1, ITM2B, ITM2C, ITPR1, ITPR2, ITPRID2, ITPRIPL2, JPH4, JPT1, JUN, JUNB, KANK2, KCNA5, KCNE4, KCNG1, KCNK6, KCTD12, KDELR1, KDELR2, KDELR3, KHDRBS1, KIRREL1, KITLG, KLF10, KLF13, KLF2, KLF3, KLF6, KLHDC8A, KLHDC8B, KLHL4, KRT8, LAMA1, LAMA4, LAMA5, LAMB1, LAMC1, LAMC3, LAMP2, LAPTM4A, LASP1, LEFTY2, LGALS1, LGMN, LGR4, LHFPL6, LHX2, LIMA1, LIMD2, LIMS1, LIPA, LITAF, LIX1L, LMCD1, LMF1, LMNA, LOC728392, LOX, LOXL1, LOXL2, LPP, LRIG1, LRP1, LRRC17, LRRC32, LRRC4C, LRRC58, LRRC8A, LSM2, LTBP1, LTBP4, LUM, LY6E, MAF, MAGED1, MAGED2, MAN2A1, MAN2B2, MAP1LC3A, MAP1LC3B, MAP2, MAP3K1, MAP4K4, MAP4K5, MARCKS, MARCKSL1, MARVELD1, MATN2, MCU, MDK, MECOM, MEGF6, MEIS3, MEST, MEX3A, MFAP2, MFAP4, MGAT1, MGP, MICAL1, MICAL2, MIMS2, MLXIP, MMP2, MN1, MOB1A, MORF4L2, MOXD1, MPST, MPZL1, MRC2, MSN, MSX1, MTHFD1L, MTHFD2, MXD4, MXRA8, MYH10, MYH9, MYL12A, MYL12B, MYLIP, MYLK, MYO1B, MYO1C, MYO1D, MYO6, MYO9B, MYOF, MYRF, NAGK, NCCRP1, NECAP2, NEDD9, NEK6, NFATC4, NFE2L2, NFIA, NFIB, NFKBIA, NFKBIZ, NGFR, NHSL3, NIBAN1, NIBAN2, NICOL1, NID1, NINJ1, NISCH, NKD1, NKTR, NLGN2, NLN, NME4, NOTCH1, NOTCH2, NOTCH3, NOVA1, NPC2, NPDC1, NPLOC4, NPM1, NQO1, NR4A1, NRARP, NRAS, NRIP1, NRK, NRXN3, NSG1, NT5DC2, NUAK1, NUDT11, NYNRIN, OAT, OCIAD2, OLFML2A, OLFML3, ORAI2, OSBPL8, OST4, OSTC, OXR1, P2RY1, P3H1, P3H4, P4HB, PABPC1, PACS1, PAK3, PALM, PAN3, PAPPA, PAPSS1, PAPSS2, PARVA, PBX3, PCDH17, PCDH18, PCDH9, PCOLCE, PDCD6, PDE10A, PDGFRA, PDGFRB, PDIA3, PDLIM3, PDLIM7, PEAR1, PELI1, PELO, PENK, PFDN1, PFDN5, PFKFB3, PFN1, PFN2, PGD, PGM3, PGRMC1, PHC2, PHGDH, PHLDA1, PHLDB2, PIANP, PID1, PIEZO2, PIP5K1C, PKD2, PLA2G12A, PLAGL1, PLAT, PLCE1, PLD3, PLEKHA1, PLK2, PLOD1, PLOD2, PLS3, PLTP, PLXDC1, PLXDC2, PLXNA3, PLXNB2, PLXND1, PMEL, PMEPA1, PMM2, PNMA1, POFUT2, POSTN, PPDPF, PPFIBP1, PPIA, PPIB, PPP1R14A, PPP1R18, PRAF2, PRCP, PRDX6, PRELP, PRKCSH, PRKD3, PRPF40A, PRRC1, PRSS23, PRUNE2, PSAT1, PSMA5, PSMD5, PTBP1, PTBP3, PTEN, PTGDS, PTGES, PTGFRN, PTMA, PTMS, PTN, PTP4A1, PTPRD, PTPRF, PTPRG, PTPRS, PWP1, PXDC1, PXDN, PYCR1, RAB13, RAB1A, RAB23, RAB30, RAB31, RAB32, RAB34, RAB3GAP1, RAB5C, RAB8B, RABAC1, RABL6, RAC1, RACK1, RAI1, RAI14, RALY, RAMP2, RAN, RANBP1, RAP1B, RAP2B, RARG, RBM22, RBM25, RBM3, RBM6, RBMS3, RBP1, RCAN1, RCBTB2, RCC2, RCN1, RCN2, RELN, RERE, REXO2, RFTN1, RGL1, RGS2, RGS5, RHBDF1, RHOA, RHOB, RHOBTB1, RHOC, RHOJ, RIC8A, RIPK1, RIPOR2, RNASE1, RND3, RNF24, ROBO1, ROBO2, RPL10, RPL10A, RPL11, RPL12, RPL13, RPL13A, RPL14, RPL15, RPL17, RPL18, RPL18A, RPL19, RPL22, RPL22L1, RPL23, RPL23A, RPL24, RPL26, RPL27, RPL27A, RPL28, RPL29, RPL3, RPL30, RPL31, RPL32, RPL34, RPL35, RPL35A, RPL36, RPL36A, RPL36A-HNRNPH2, RPL37, RPL37A, RPL38, RPL39, RPL4, RPL41, RPL5, RPL6, RPL7, RPL7A, RPL8, RPL9, RPLP0, RPLP1, RPLP2, RPS10, RPS11, RPS12, RPS13, RPS14, RPS15, RPS15A, RPS16, RPS17, RPS18, RPS19, RPS2, RPS20, RPS21, RPS23, RPS24, RPS25, RPS27, RPS27A, RPS28, RPS29, RPS3, RPS3A, RPS4X, RPS5, RPS6, RPS7, RPS8, RPS9, RRAGC, RRAS, RRBP1, RSU1, RUFY3, RUNX1T1, S100A10, S100A11, S100A16, S100A6, S1PR2, S1PR3, SACS, SANBR, SAR1A, SARAF, SAT1, SCARB2, SCARF2, SCG5, SCN7A, SCRN1, SDC2, SDC3, SDCBP, SEC11A, SEC13, SEC16A, SEC24D, SEC31A, SEC61A1, SEC61B, SEC61G, SEC62, SELENBP1, SELENOH, SELENOM, SEMA3D, SEMA3G, SEMA5B, SEMA6A, SENP7, SEPTIN11, SEPTIN6, SEPTIN7, SEPTIN9, SERF2, SERP1, SERPINB9, SERPINE1, SERPINE2, SERPINH1, SESN3, SESTD1, SEZ6L2, SF3B4, SFRP1, SFRP5, SFXN3, SGCD, SGCE, SH2D3C, SH3BGRL, SH3BGRL3, SH3PXD2B, SHC1, SHC2, SHISA2, SHISA5, SHKBP1, SHMT2, SKI, SKIL, SLC12A2, SLC16A9, SLC1A5, SLC26A2, SLC27A3, SLC29A1, SLC30A7, SLC39A1, SLC39A6, SLC3A2, SLC7A8, SLITRK4, SLN, SMAD6, SMARCA4, SMC5, SNAI2, SNAP23, SNAP25, SNCAIP, SND1, SNF8, SNN, SNRPB, SNRPB2, SNRPD1, SNRPD2, SNX17, SORBS3, SOX4, SOX6, SOX8, SOX9, SPARC, SPARCL1, SPART, SPATS2L, SPECC1, SPON1, SPON2, SPRED1, SPRR2F, SPRY1, SPSB1, SQSTM1, SRA1, SRP72, SRP9, SRPX, SRSF11, SRSF3, SSC5D, SSR1, SSR2, SSR4, ST6GAL2, ST6GALNAC3, ST6GALNAC5, STAT6, STC2, STK17B, STK38L, STMN1, STMN2, STOM, STX3, STX5, SULF1, SULF2, SUMO2, SURF4, SYNJ2, SYNPO, TAF1D, TAGLN, TAGLN2, TAOK3, TBC1D1, TBC1D16, TBCB, TBX18, TCAF1, TCEAL4, TCEAL7, TCEAL9, TCF12, TCF21, TCF3, TCF4, TEAD2, TENM3, TES, TFPI, TGFB1, TGFB1I1, TGFB2, TGFBI, TGFBR1, TGFBR2, THBS1, THY1, TIMP1, TIMP2, TKT, TLCD3A, TLE2, TLE4, TLN1, TM2D2, TM4SF1, TMBIM1, TMED2, TMED3, TMED9, TMEM109, TMEM132A, TMEM214, TMEM219, TMEM248, TMEM258, TMEM263, TMEM43, TMEM98, TMOD3, TMSB10, TMSB4X, TNC, TNFAIP2, TNFRSF1A, TNS1, TNS3, TP53I11, TPBG, TPM2, TPM3, TPM4, TPP1, TPT1, TRAF5, TRAM1, TRIM27, TRIM38, TRIO, TRIP10, TRO, TRPC4AP, TRPS1, TSKU, TSN, TTC3, TTYH1, TTYH3, TUBA1A, TUBA1B, TUBA1C, TUBB, TUBB2A, TUBB2B, TUBB3, TUBB6, TWIST1, TXN, TXNDC17, TYRO3, UBA1, UBA52, UBA7, UBC, UBLCP1, UBP1, UCHL1, UGDH, UNC5B, VAMP3, VAMP5, VASH1, VASH2, VASN, VAT1, VCAN, VCL, VCP, VEGFA, VIM, VKORC1, VPS29, WBP1L, WDFY1, WDR1, WIPF1, WSB1, XRCC5, YBX3, YES1, YIF1A, YKT6, YWHAB, YWHAZ, ZBTB8A, ZCCHC24, ZEB2, ZFC3H1, ZFP36L1, ZKSCAN1, ZNF117, ZNF124, ZNF275, ZNF281, ZNF503, ZNF618, ZNF703, ZNF706, ZYX
